Gene lists read by software from the paper's tables and supplementary files (Rummagene). Names were converted to human gene symbols, whatever the organism studied; row order is not kept.

Genes (53): BAP1 XRCC3 CTNNB1 RAD51C EPCAM CHEK2 MRE11 BRIP1 FANCC XRCC2 PIK3CA ATM PMS1 MUTYH APC BARD1 MLH1 CDH1 GEN1 MEN1 SMAD4 PMS2 PALLD SLX4 PTEN FANCM BRCA1 NBN RAD51 ABRAXAS1 MSH2 PPM1D BRCA2 MSH6 AKT1 ATR STK11 MET RAD51B RAD50 RAD51D RET PALB2 HOXB13 BMPR1A AXIN2 CDK4 PTCH1 NF1 CDKN2A AXIN1 TP53 RECQL
Column: 41439_2019_80_MOESM1_ESM.docx-0-Gene_name
Caption: on previous studies of multigene panel testing for hereditary breast and/or ovarian cancer (Table **S1**)  Table S1

Paper: PMC6820797
